Paper: PMC3846739
Gene lists read by software from the paper's tables and supplementary files (Rummagene). Names were converted to human gene symbols, whatever the organism studied; row order is not kept.

Column: 2040-2392-4-30-S2.xls-Stamova_SupplementaryTables-Supplementary_Table_1_53_genes_with_Differential_Alternative_Splicing_in_ALL_ASD_vs_TD_FDR_p_0_05
Caption: 53 genes with predicted DAS/DEU for the comparisons of ALL ASD versus TD (Table **2**)  Additional file 2: Table S1Genes (n=53) with predicted DAS/DEU in ALL ASD vs. TD groups (FDR P <0.05). Table S2. Genes (n=169) with predicted DAS/DEU in ASD_NTCV vs. TD groups (FDR P <0.05). Table S3. Genes (n=27) with predicted DAS/DEU in ASD_LTCV vs. ASD_NTCV groups (FDR P <0.05). Table S4. Genes (n=477) with predicted DAS/DEU in sub-analysis of ALL ASD vs. TD Groups for individual subject-level pathway analysis. Table S5. Functional analysis using IPA of the 477 DAS genes in the sub-analysis of ALL ASD compared to TD (see Table S4) revealed that 21 canonical pathways were over-represented (P <0.05). These 21 pathways and the genes with DAS in each pathway are listed below. These 21 pathways were used for the analysis shown in Figure 4  Click here for file
Genes (581): ADCK2, OBSCN, GPATCH4, CD83, MPHOSPH10, KMT2C, GNL3L, DDX60, BIRC3, TBX21, OLAH, ZNF75A, RPS19BP1, INTU, SPEM1, SPINT1, MTA1, CLCA2, NECAB3, TRIM15, HHIP, TBC1D19, DUSP12, MROH7, MZF1, OS9, AKR1D1, ZNFX1, LRRFIP2, ZEB2, MCRS1, AXIN2, ROCK2, GRB10, MAP3K20, PNO1, HOOK3, IFT25, FAF1, TNXB, SLC26A3, CD101, KRT23, LONP1, GTF2H5, KCNG2, SPDYE3, LCNL1, ULK1, MTMR14, NOAZFP, ZFP3, TPO, FSAF1, CCS, DMRT1, DNAJC17, KDELR3, KRTAP12-1, FOXJ3, EEA1, PPP2R1B, NDUFS6, AEBP2, VPS45, GALR2, CFAP45, SEC22A, TBC1D1, EMC8, POU5F2, SLC27A6, CC2D1A, NCAPH2, PLIN2, CLTB, DNPEP, EVL, CHRNA6, COL7A1, CACNA1B, KRTAP5-5, DNAH1, CARD11, WAPL, IQGAP3, FAIM2, ADGRA3, CMSS1, MAP7, PSMD5, LATS1, R3HDM1, FBXO42, EMD, DDX54, RNF32, MSH4, EXOG, LRP1B, TRPM4, VPS26A, SELENBP1, SHBG, PRKD1, ZNF493, ESPNL, DGLUCY, TRIM16, NUDT1, LEF1, ALG5, TGFB1I1, AKT3, MCM10, NKAPD1, NOVA2, TBC1D31, OVOL2, EIF4A2, LMOD1, TSSK4, LSM14B, SIMC1, NDST1, UCHL1, RANBP3, KAT6B, SFPQ, PFKP, AAMP, FAM180A, GOLGA7, MYOM2, VPS33B, NPAS2, KIAA1217, WRAP73, PSORS1C2, SLC25A46, HELQ, ELAVL3, SLC35E2B, EIF2AK1, CDC37, SUCLA2, TARS2, CHRAC1, NRF1, PLEKHA5, TPR, ERRFI1, STX5, NDUFC2, ZNF691, TARS1, CYP46A1, STK32B, CMYA5, AGFG2, SNRNP200, NGFR, TYW2, UPK3A, DLEU7, PLEKHA1, TNS2, TRPV2, RASGRP3, LGALS3, DNMBP, NCK2, MRPL40, RPN1, MORN2, MCTP2, PTDSS2, TRAPPC9, RMDN2, ZCCHC2, URI1, EPB42, COL15A1, MPP1, MACF1, PPRC1, ALK, VAV1, PDP1, SRL, MTNR1A, DPH2, CAST, DAPK2, SCML4, BRWD1, SEC62, TBL1XR1, CCDC149, ATRIP, CLK2, PCF11, LYN, MIB1, MIOS, TNFSF11, MFSD6, INA, LPIN2, BUD13, TSPAN1, AIMP2, MIA2, SLC25A42, SMO, POLR2B, GPNMB, RAB7A, RASA2, TBC1D32, CPAMD8, UBIAD1, LMBRD1, ANKRD17, RNF170, EAPP, PWP2, MAML3, TSEN2, CAPN2, SLF1, LRPPRC, PIP4K2A, BRWD3, KCNQ2, HAUS3, TRMT6, COPS5, POLR3E, MAP3K8, STK3, FCGBP, SEC31A, TTC38, PPP1R9B, SLC4A9, LSM14A, SI, SYNE1, SLC35B1, GFER, TRPV3, FCHSD1, ARFGEF3, MVK, ELP2, ADAMTS4, ZBTB14, GULP1, UXS1, ACSS2, CARMIL1, ZNF70, SLC38A5, CAND1, CUX1, MOB4, FUS, FXR1, IRX6, DYNC1I2, DLGAP2, ZNF155, KLHL13, CHD5, FNBP1, REC8, TRMT44, PPCS, EPHA10, GRIK5, MGAT5B, PAK1IP1, COX6B2, DHX15, MARVELD1, PUM2, TXNDC11, CHAD, ZNF641, FEZ2, HBS1L, ACP4, COL8A2, KLRG1, KISS1R, CEP164, TNMD, MEP1B, CCL2, PER3, CAB39, HERC3, PKHD1L1, PPIP5K2, ZDHHC3, CNN3, IGF2BP1, KIAA0319L, SLC26A1, BAG6, MED12, ANKRD44, CHPT1, ALDH18A1, ATXN7L3B, LILRA4, ALKBH3, ATL3, ALOX15, SLC13A3, RBM47, NTRK1, TOR1AIP1, TLNRD1, XPO1, VSTM2L, DOCK7, ELMOD2, SIRT3, ZC3HC1, PIP5K1C, HCN2, SLC7A10, YARS1, CATSPERD, PLPBP, GALNT11, GNG8, ABCG5, MAP3K12, AGO3, MADD, RIMS2, GARIN3, DPM2, YTHDC1, SPOPL, SEMA5A, C10orf90, TADA3, CCDC90B, CCHCR1, AP4S1, CEMIP, TEP1, DCAF4, GDF3, ADGRB2, AMOT, KIF2C, BIN1, RPGR, CIT, KIF18A, REV3L, SPEF2, DZIP1L, NAP1L4, ZP4, CNOT2, MFSD12, MRPS27, KRIT1, GSDMC, IL12RB2, HOMER1, RBM28, DVL3, CD14, USP48, KLHL40, ZNF684, BRPF1, MDK, HPS1, COL3A1, CEBPG, GFRAL, TRIM2, LAMB1, FASTKD3, HDAC2, JAK2, GPR150, NSUN2, MIB2, EXTL3, EHD4, SLC25A18, ARL4C, GPER1, ARHGEF40, LRRC23, NCR3, PALLD, RRM2, TMEM259, PPP2R2A, DEPDC7, MKLN1, MRAP2, PPP1R10, MYH14, SOD2, LY6K, SDE2, SLC2A4RG, H1-10, MGST3, SRRT, SRSF11, NT5C3B, UVRAG, AZI2, UTRN, AIRIM, PRMT9, EMC10, CTTNBP2NL, GTPBP2, SAMTOR, TOR3A, EZR, GEMIN4, USP9Y, C1S, TKTL1, GSN, MINK1, CHID1, GIMAP6, BTG1, FGR, ZBED4, INTS10, PRSS36, PAAF1, ZNF672, SCRIB, HOOK2, FGD3, MAN2B1, SC5D, CNGB1, NF1, CACNA1D, EMSY, ACTN2, UBA6, SPMIP8, DCP1B, PFAS, PIK3C3, GOLIM4, NPRL2, ACER2, KLF4, WWP2, MTNAP1, TTC14, GRK5, LIN9, ATRAID, PRDX1, SRPK1, DSE, ITGB1BP1, PRPF4, STAT4, OR5D13, CRYGN, CCDC47, DAZAP2, LRRFIP1, SLC6A18, ANXA3, SLC4A8, DEUP1, CTSO, MLLT1, SLC9D1, H1-0, DHX29, RNF212, OSER1, KLF2, CDK13, SCAF11, TEKT3, STUB1, ASL, SRPX, HSD17B6, FURIN, PLCD3, ANK1, ELP5, DLK2, COX7A2L, MFAP2, NCK1, ANKRD13C, PDCD11, TAAR2, LRRC41, EPHX1, NFS1, SPTLC2, TCF19, MACIR, RING1, PDE6H, RAD50, ZBTB40, LRCH1, KDM4B, ZNF721, TKTL2, RNF19A, S100A11, CAT, LARP4B, ANKRA2, EFTUD2, UQCR10, LIMS2, ILDR2, FAM120A, L3HYPDH, ZNF512B, KLHL9, CHMP2B, TRIP11, PRRX2, DIMT1, SNTA1, NOC4L, LIG1, CRISP2, FBXL13, NAPEPLD, CLSTN1, FARP2, DSTYK, HRH1, ARHGAP15, KRCC1, MAP4, ASH2L, EXOC2, LRP11, ZNF644, MYO15B, ZFP64, TMEM204, CDAN1, MDP1, GALNT10, CHST7, ZNF786, SMARCA1, STAT5B, PTK2B, HINT2, LSM11, MPDZ, SND1, ERGIC3, PIM1, TNFRSF14

Column: 2040-2392-4-30.pdf-8-Gene
Genes (36): SOD2, MPHOSPH10, MPP1, PRSS36, SRPK1, TARS2, PIP4K2A, PPP2R2A, DGLUCY, FGR, OS9, PRDX1, EAPP, USP48, NOAZFP, URI1, ACP4, GOLGA7, R3HDM1, AEBP2, LRPPRC, HELQ, CAT, MROH7, EMD, CDK13, CLTB, LEF1, GSN, TADA3, CNOT2, PIK3C3, FXR1, SFPQ, TBC1D31, TMEM259

Column: 2040-2392-4-30.pdf-9-Gene
Genes (27): PPIP5K2, ANKRD44, SCAF11, RAB7A, KDELR3, BIRC3, TGFB1I1, DVL3, HPS1, ALOX15, DPH2, TNFRSF14, ZNF493, SLC38A5, EXOG, TMEM204, PDP1, PPP1R10, UBA6, ATXN7L3B, COL15A1, PLCD3, HOOK2, IL12RB2, BAG6, NDST1, DHX29
